Source: Rummagene, which extracts columns of genes from supplementary tables. Genes are given as human symbols even where the study used another organism, and not in the table's order.

Genes (13): GLT8D2, TGFBI, PMEPA1, B3GALT2, PRG4, PAPSS2, MXRA5, PLOD2, IBSP, B3GALNT2, DSE, PTHLH, ARSI
Column: ar3762.pdf-7-Gene_symbol; ar3762.nxml--Gene_symbol
Caption: hours. Microarray analysis was done using Affymetrix GeneChip Bovine Genome Array GeneChips, which contain **2**  Selected genes regulated by TGF-β in bovine articular chondrocytesTGFBIPMEPA1PRG4PTHLHIBSPMXRA5ARSIB3GALT2B3GALNT2DSEGLT8D2PAPSS2PLOD2

Genes (74): PTH1R, GFPT2, RFTN2, IL11RA, PIR, PMEPA1, CAV1, HSPB2, PLEK2, SFXN3, CDC42EP3, ITPRIP, SNAP23, HSPB8, TSPAN2, ARSI, STEAP3, TNS3, APOD, TMT1A, VEGFA, SORBS2, CA5B, PDK3, TRIM47, PTGS2, TNK2, MXRA5, SCD, CAV2, GLT8D2, PDGFA, NGF, RPL5, ACOX2, PLOD2, PAPSS2, ADH5, GPSM2, TGFBR3, CTTNBP2, F3, UGDH, APC, ARHGEF5, CEMIP2, MYO18A, IL6, LCAT, JAG1, RNF144B, B3GALNT2, WLS, DUSP26, PTHLH, EMP3, MLPH, MTUS1, DSE, LTBP1, ADSS2, RASAL2, TNFAIP6, B3GALT2, LRP4, FLNB, IBSP, CAVIN3, GPRC5B, PIM1, ANXA11, TSPAN12, NDP, PRG4
Column: ar3762-S1.XLSX-Sheet1-Unnamed_3
Caption: Next, RNA was isolated from cells untreated or treated with 5 ng/ml TGF-β**1**  Additional file 1Genes regulated by TGF-β (P < 0.05), up- or downregulated. Excel file  Click here for file

Paper: PMC3446415
